Gene lists read by software from the paper's tables and supplementary files (Rummagene). Names were converted to human gene symbols, whatever the organism studied; row order is not kept.

Genes (264): PRDM9 RBAK ZFP1 ZFP14 ZFP28 ZFP30 ZFP57 ZFP69 ZFP69B ZIM2 ZIM3 ZKSCAN1 ZKSCAN5 ZKSCAN8 ZNF10 ZNF100 ZNF101 ZNF112 ZNF12 ZNF124 ZNF133 ZNF134 ZNF135 ZNF136 ZNF14 ZNF140 ZNF141 ZNF154 ZNF155 ZNF157 ZNF160 ZNF169 ZNF17 ZNF175 ZNF18 ZNF180 ZNF182 ZNF184 ZNF189 ZNF197 ZNF2 ZNF20 ZNF202 ZNF205 ZNF211 ZNF212 ZNF215 ZNF222 ZNF223 ZNF224 ZNF225 ZNF23 ZNF230 ZNF239 ZNF248 ZNF250 ZNF251 ZNF253 ZNF254 ZNF257 ZNF26 ZNF263 ZNF264 ZNF266 ZNF267 ZNF273 ZNF274 ZNF28 ZNF282 ZNF283 ZNF284 ZNF285 ZNF286A ZNF287 ZNF30 ZNF302 ZNF304 ZNF311 ZNF316 ZNF317 ZNF320 ZNF324 ZNF331 ZNF334 ZNF337 ZNF33A ZNF33B ZNF343 ZNF347 ZNF350 ZNF354A ZNF354B ZNF354C ZNF37A ZNF382 ZNF383 ZNF394 ZNF398 ZNF41 ZNF416 ZNF417 ZNF418 ZNF419 ZNF420 ZNF425 ZNF426 ZNF429 ZNF43 ZNF430 ZNF431 ZNF432 ZNF433 ZNF436 ZNF439 ZNF44 ZNF440 ZNF441 ZNF442 ZNF443 ZNF445 ZNF45 ZNF460 ZNF461 ZNF468 ZNF470 ZNF471 ZNF479 ZNF480 ZNF484 ZNF485 ZNF490 ZNF493 ZNF500 ZNF506 ZNF510 ZNF519 ZNF525 ZNF527 ZNF528 ZNF529 ZNF530 ZNF534 ZNF543 ZNF547 ZNF548 ZNF549 ZNF554 ZNF555 ZNF556 ZNF558 ZNF559 ZNF560 ZNF561 ZNF562 ZNF563 ZNF564 ZNF565 ZNF566 ZNF567 ZNF57 ZNF573 ZNF577 ZNF578 ZNF583 ZNF584 ZNF585A ZNF585B ZNF586 ZNF587 ZNF589 ZNF595 ZNF596 ZNF599 ZNF600 ZNF605 ZNF606 ZNF607 ZNF610 ZNF611 ZNF613 ZNF614 ZNF615 ZNF616 ZNF619 ZNF621 ZNF624 ZNF625 ZNF626 ZNF627 ZNF630 ZNF641 ZNF649 ZNF665 ZNF669 ZNF671 ZNF675 ZNF676 ZNF677 ZNF679 ZNF680 ZNF681 ZNF682 ZNF695 ZNF7 ZNF700 ZNF705A ZNF705B ZNF705D ZNF707 ZNF708 ZNF714 ZNF716 ZNF717 ZNF718 ZNF721 ZNF723 ZNF726 ZNF727 ZNF728 ZNF730 ZNF732 ZNF735 ZNF736 ZNF737 ZNF74 ZNF75A ZNF75D ZNF761 ZNF765 ZNF766 ZNF776 ZNF778 ZNF780A ZNF780B ZNF782 ZNF783 ZNF786 ZNF789 ZNF790 ZNF791 ZNF792 ZNF793 ZNF799 ZNF8 ZNF808 ZNF81 ZNF813 ZNF816 ZNF823 ZNF83 ZNF836 ZNF84 ZNF841 ZNF845 ZNF846 ZNF85 ZNF850 ZNF852 ZNF879 ZNF880 ZNF891 ZNF90 ZNF92 ZNF93
Column: 41598_2024_73752_MOESM3_ESM.xlsx-TE_subfamilies-Supplementary_Data_2_KRAB-ZFP_primary_and_secondary_targets_of_the_TE_and_full-length_ERV_subfamilies

Genes (60): PRDM9 ZFP1 ZFP57 ZNF100 ZNF134 ZNF157 ZNF175 ZNF184 ZNF189 ZNF197 ZNF215 ZNF23 ZNF239 ZNF257 ZNF28 ZNF302 ZNF311 ZNF354B ZNF41 ZNF417 ZNF43 ZNF431 ZNF440 ZNF445 ZNF485 ZNF493 ZNF534 ZNF549 ZNF561 ZNF562 ZNF583 ZNF584 ZNF585B ZNF586 ZNF587 ZNF589 ZNF595 ZNF600 ZNF611 ZNF626 ZNF660 ZNF675 ZNF679 ZNF680 ZNF700 ZNF705D ZNF707 ZNF723 ZNF724 ZNF735 ZNF75D ZNF761 ZNF766 ZNF79 ZNF793 ZNF808 ZNF816 ZNF85 ZNF90 ZSCAN29
Column: 41598_2024_73752_MOESM3_ESM.xlsx-full-length_ERVs-KZFP_gene_symbol

Genes (375): KRABD4 KRABD5 PRDM7 PRDM9 RBAK ZFP1 ZFP14 ZFP2 ZFP28 ZFP30 ZFP37 ZFP57 ZFP69 ZFP69B ZFP82 ZFP90 ZFP92 ZIK1 ZIM2 ZIM3 ZKSCAN1 ZKSCAN2 ZKSCAN3 ZKSCAN4 ZKSCAN5 ZKSCAN7 ZKSCAN8 ZNF10 ZNF100 ZNF101 ZNF107 ZNF112 ZNF114 ZNF117 ZNF12 ZNF124 ZNF132 ZNF133 ZNF134 ZNF135 ZNF136 ZNF138 ZNF14 ZNF140 ZNF141 ZNF154 ZNF155 ZNF157 ZNF160 ZNF169 ZNF17 ZNF175 ZNF177 ZNF18 ZNF180 ZNF181 ZNF182 ZNF184 ZNF189 ZNF19 ZNF195 ZNF197 ZNF2 ZNF20 ZNF202 ZNF205 ZNF208 ZNF211 ZNF212 ZNF213 ZNF214 ZNF215 ZNF221 ZNF222 ZNF223 ZNF224 ZNF225 ZNF226 ZNF227 ZNF229 ZNF23 ZNF230 ZNF233 ZNF234 ZNF235 ZNF239 ZNF248 ZNF25 ZNF250 ZNF251 ZNF253 ZNF254 ZNF256 ZNF257 ZNF26 ZNF263 ZNF264 ZNF266 ZNF267 ZNF268 ZNF273 ZNF274 ZNF275 ZNF28 ZNF282 ZNF283 ZNF284 ZNF285 ZNF286A ZNF287 ZNF3 ZNF30 ZNF300 ZNF302 ZNF304 ZNF311 ZNF316 ZNF317 ZNF320 ZNF324 ZNF324B ZNF331 ZNF333 ZNF334 ZNF337 ZNF33A ZNF33B ZNF34 ZNF343 ZNF345 ZNF347 ZNF350 ZNF354A ZNF354B ZNF354C ZNF37A ZNF382 ZNF383 ZNF394 ZNF398 ZNF404 ZNF41 ZNF415 ZNF416 ZNF417 ZNF418 ZNF419 ZNF420 ZNF425 ZNF426 ZNF429 ZNF43 ZNF430 ZNF431 ZNF432 ZNF433 ZNF436 ZNF439 ZNF44 ZNF440 ZNF441 ZNF442 ZNF443 ZNF445 ZNF446 ZNF45 ZNF454 ZNF460 ZNF461 ZNF468 ZNF470 ZNF471 ZNF473 ZNF479 ZNF480 ZNF483 ZNF484 ZNF485 ZNF486 ZNF487 ZNF490 ZNF491 ZNF492 ZNF493 ZNF500 ZNF506 ZNF510 ZNF514 ZNF517 ZNF519 ZNF525 ZNF527 ZNF528 ZNF529 ZNF530 ZNF534 ZNF540 ZNF543 ZNF544 ZNF546 ZNF547 ZNF548 ZNF549 ZNF550 ZNF551 ZNF552 ZNF554 ZNF555 ZNF556 ZNF557 ZNF558 ZNF559 ZNF560 ZNF561 ZNF562 ZNF563 ZNF564 ZNF565 ZNF566 ZNF567 ZNF568 ZNF569 ZNF57 ZNF570 ZNF571 ZNF573 ZNF577 ZNF578 ZNF582 ZNF583 ZNF584 ZNF585A ZNF585B ZNF586 ZNF587 ZNF587B ZNF589 ZNF595 ZNF596 ZNF597 ZNF599 ZNF600 ZNF605 ZNF606 ZNF607 ZNF610 ZNF611 ZNF613 ZNF614 ZNF615 ZNF616 ZNF619 ZNF620 ZNF621 ZNF624 ZNF625 ZNF626 ZNF627 ZNF630 ZNF641 ZNF649 ZNF655 ZNF658 ZNF66 ZNF662 ZNF665 ZNF667 ZNF669 ZNF670 ZNF671 ZNF674 ZNF675 ZNF676 ZNF677 ZNF678 ZNF679 ZNF680 ZNF681 ZNF682 ZNF684 ZNF688 ZNF689 ZNF69 ZNF695 ZNF699 ZNF7 ZNF700 ZNF701 ZNF705A ZNF705B ZNF705D ZNF705G ZNF707 ZNF708 ZNF709 ZNF71 ZNF713 ZNF714 ZNF716 ZNF717 ZNF718 ZNF721 ZNF723 ZNF724 ZNF726 ZNF727 ZNF728 ZNF729 ZNF730 ZNF732 ZNF735 ZNF736 ZNF737 ZNF738 ZNF74 ZNF746 ZNF747 ZNF749 ZNF75A ZNF75D ZNF761 ZNF763 ZNF764 ZNF765 ZNF766 ZNF77 ZNF772 ZNF773 ZNF776 ZNF777 ZNF778 ZNF780A ZNF780B ZNF782 ZNF783 ZNF785 ZNF786 ZNF789 ZNF790 ZNF791 ZNF792 ZNF793 ZNF799 ZNF8 ZNF805 ZNF808 ZNF81 ZNF813 ZNF814 ZNF816 ZNF823 ZNF829 ZNF83 ZNF836 ZNF84 ZNF841 ZNF844 ZNF845 ZNF846 ZNF85 ZNF850 ZNF852 ZNF860 ZNF875 ZNF878 ZNF879 ZNF880 ZNF888 ZNF891 ZNF90 ZNF91 ZNF92 ZNF93 ZNF98 ZNF99
Column: 41598_2024_73752_MOESM4_ESM.xlsx-Supplementary_Data_3-KZFP_gene_symbol

Genes (366): KRABD4 KRABD5 PRDM7 PRDM9 RBAK ZFP1 ZFP14 ZFP2 ZFP28 ZFP30 ZFP37 ZFP57 ZFP69 ZFP69B ZFP82 ZFP90 ZFP92 ZIK1 ZIM2 ZIM3 ZKSCAN1 ZKSCAN2 ZKSCAN3 ZKSCAN4 ZKSCAN5 ZKSCAN7 ZKSCAN8 ZNF10 ZNF100 ZNF101 ZNF107 ZNF112 ZNF114 ZNF12 ZNF124 ZNF132 ZNF133 ZNF134 ZNF135 ZNF136 ZNF138 ZNF14 ZNF140 ZNF141 ZNF154 ZNF155 ZNF157 ZNF160 ZNF169 ZNF17 ZNF175 ZNF177 ZNF18 ZNF180 ZNF181 ZNF182 ZNF184 ZNF189 ZNF19 ZNF195 ZNF197 ZNF20 ZNF202 ZNF205 ZNF208 ZNF211 ZNF212 ZNF213 ZNF214 ZNF215 ZNF221 ZNF222 ZNF224 ZNF225 ZNF226 ZNF227 ZNF23 ZNF230 ZNF233 ZNF234 ZNF235 ZNF239 ZNF248 ZNF25 ZNF250 ZNF251 ZNF253 ZNF254 ZNF256 ZNF257 ZNF26 ZNF263 ZNF264 ZNF266 ZNF267 ZNF268 ZNF273 ZNF274 ZNF275 ZNF28 ZNF282 ZNF283 ZNF284 ZNF285 ZNF287 ZNF3 ZNF30 ZNF300 ZNF302 ZNF304 ZNF311 ZNF316 ZNF317 ZNF320 ZNF324 ZNF324B ZNF331 ZNF333 ZNF334 ZNF337 ZNF33A ZNF33B ZNF34 ZNF343 ZNF345 ZNF347 ZNF350 ZNF354A ZNF354B ZNF354C ZNF37A ZNF382 ZNF383 ZNF394 ZNF398 ZNF404 ZNF41 ZNF415 ZNF416 ZNF417 ZNF418 ZNF419 ZNF420 ZNF425 ZNF426 ZNF429 ZNF43 ZNF430 ZNF431 ZNF432 ZNF433 ZNF436 ZNF439 ZNF44 ZNF440 ZNF441 ZNF442 ZNF443 ZNF445 ZNF446 ZNF45 ZNF454 ZNF460 ZNF461 ZNF468 ZNF470 ZNF471 ZNF473 ZNF479 ZNF480 ZNF483 ZNF484 ZNF485 ZNF486 ZNF487 ZNF490 ZNF491 ZNF492 ZNF493 ZNF500 ZNF506 ZNF510 ZNF514 ZNF517 ZNF519 ZNF525 ZNF527 ZNF528 ZNF529 ZNF530 ZNF534 ZNF540 ZNF543 ZNF544 ZNF546 ZNF547 ZNF548 ZNF549 ZNF550 ZNF551 ZNF552 ZNF554 ZNF555 ZNF556 ZNF557 ZNF558 ZNF559 ZNF560 ZNF561 ZNF562 ZNF563 ZNF564 ZNF565 ZNF566 ZNF567 ZNF568 ZNF569 ZNF57 ZNF570 ZNF571 ZNF573 ZNF577 ZNF578 ZNF582 ZNF583 ZNF584 ZNF585A ZNF585B ZNF586 ZNF587 ZNF587B ZNF589 ZNF595 ZNF596 ZNF597 ZNF599 ZNF600 ZNF605 ZNF606 ZNF607 ZNF610 ZNF611 ZNF613 ZNF614 ZNF615 ZNF616 ZNF619 ZNF620 ZNF621 ZNF624 ZNF625 ZNF626 ZNF627 ZNF630 ZNF641 ZNF649 ZNF655 ZNF658 ZNF66 ZNF662 ZNF665 ZNF667 ZNF669 ZNF671 ZNF674 ZNF675 ZNF676 ZNF677 ZNF678 ZNF679 ZNF680 ZNF681 ZNF682 ZNF684 ZNF688 ZNF689 ZNF69 ZNF695 ZNF699 ZNF7 ZNF700 ZNF701 ZNF705A ZNF705B ZNF705D ZNF705G ZNF707 ZNF708 ZNF709 ZNF71 ZNF713 ZNF714 ZNF716 ZNF717 ZNF718 ZNF721 ZNF723 ZNF726 ZNF728 ZNF729 ZNF730 ZNF732 ZNF735 ZNF736 ZNF737 ZNF738 ZNF74 ZNF746 ZNF747 ZNF749 ZNF75A ZNF75D ZNF761 ZNF763 ZNF764 ZNF765 ZNF766 ZNF77 ZNF772 ZNF773 ZNF776 ZNF777 ZNF778 ZNF780A ZNF780B ZNF782 ZNF783 ZNF785 ZNF786 ZNF789 ZNF790 ZNF791 ZNF792 ZNF793 ZNF799 ZNF805 ZNF808 ZNF81 ZNF813 ZNF814 ZNF816 ZNF823 ZNF829 ZNF83 ZNF836 ZNF84 ZNF841 ZNF844 ZNF845 ZNF846 ZNF85 ZNF850 ZNF852 ZNF860 ZNF875 ZNF878 ZNF879 ZNF880 ZNF888 ZNF891 ZNF90 ZNF91 ZNF92 ZNF93 ZNF98 ZNF99
Column: 41598_2024_73752_MOESM4_ESM.xlsx-Supplementary_Data_3-ENSEMBL_ID

Genes (56): ZNF133 ZNF134 ZNF136 ZNF141 ZNF154 ZNF160 ZNF189 ZNF2 ZNF211 ZNF222 ZNF225 ZNF230 ZNF253 ZNF254 ZNF28 ZNF304 ZNF316 ZNF317 ZNF334 ZNF33A ZNF417 ZNF429 ZNF433 ZNF440 ZNF441 ZNF445 ZNF468 ZNF471 ZNF479 ZNF525 ZNF528 ZNF534 ZNF549 ZNF562 ZNF57 ZNF584 ZNF587 ZNF600 ZNF611 ZNF614 ZNF649 ZNF665 ZNF677 ZNF679 ZNF700 ZNF705A ZNF705B ZNF705D ZNF726 ZNF75D ZNF765 ZNF780B ZNF808 ZNF81 ZNF845 ZNF93
Column: 41598_2024_73752_MOESM5_ESM.xlsx-Supplementary_Data_4-KZFP_gene_symbol

Genes (359): KRABD5 PRDM9 RBAK ZFP1 ZFP14 ZFP28 ZFP30 ZFP37 ZFP57 ZFP69 ZFP69B ZFP82 ZFP90 ZFP92 ZIK1 ZIM2 ZIM3 ZKSCAN1 ZKSCAN2 ZKSCAN3 ZKSCAN4 ZKSCAN5 ZKSCAN7 ZKSCAN8 ZNF10 ZNF100 ZNF101 ZNF112 ZNF114 ZNF12 ZNF124 ZNF132 ZNF133 ZNF134 ZNF135 ZNF136 ZNF138 ZNF14 ZNF140 ZNF141 ZNF154 ZNF155 ZNF157 ZNF160 ZNF169 ZNF17 ZNF175 ZNF177 ZNF18 ZNF180 ZNF181 ZNF182 ZNF184 ZNF189 ZNF19 ZNF195 ZNF197 ZNF2 ZNF20 ZNF202 ZNF205 ZNF211 ZNF212 ZNF213 ZNF214 ZNF215 ZNF221 ZNF222 ZNF223 ZNF224 ZNF225 ZNF226 ZNF227 ZNF229 ZNF23 ZNF230 ZNF233 ZNF234 ZNF235 ZNF239 ZNF248 ZNF25 ZNF250 ZNF251 ZNF253 ZNF254 ZNF256 ZNF257 ZNF26 ZNF263 ZNF264 ZNF266 ZNF267 ZNF268 ZNF273 ZNF274 ZNF275 ZNF28 ZNF282 ZNF283 ZNF284 ZNF285 ZNF286A ZNF287 ZNF3 ZNF30 ZNF300 ZNF302 ZNF304 ZNF311 ZNF316 ZNF317 ZNF320 ZNF324 ZNF324B ZNF331 ZNF333 ZNF334 ZNF337 ZNF33A ZNF33B ZNF34 ZNF343 ZNF347 ZNF350 ZNF354A ZNF354B ZNF354C ZNF37A ZNF382 ZNF383 ZNF394 ZNF398 ZNF404 ZNF41 ZNF415 ZNF416 ZNF417 ZNF418 ZNF419 ZNF420 ZNF425 ZNF426 ZNF429 ZNF43 ZNF430 ZNF431 ZNF432 ZNF433 ZNF436 ZNF439 ZNF44 ZNF440 ZNF441 ZNF442 ZNF443 ZNF445 ZNF446 ZNF45 ZNF454 ZNF460 ZNF461 ZNF468 ZNF470 ZNF471 ZNF473 ZNF479 ZNF480 ZNF483 ZNF484 ZNF485 ZNF486 ZNF487 ZNF490 ZNF492 ZNF493 ZNF500 ZNF506 ZNF510 ZNF514 ZNF517 ZNF519 ZNF525 ZNF527 ZNF528 ZNF529 ZNF530 ZNF534 ZNF540 ZNF543 ZNF544 ZNF546 ZNF547 ZNF548 ZNF549 ZNF550 ZNF551 ZNF552 ZNF554 ZNF555 ZNF556 ZNF557 ZNF558 ZNF559 ZNF560 ZNF561 ZNF562 ZNF563 ZNF564 ZNF565 ZNF566 ZNF567 ZNF568 ZNF569 ZNF57 ZNF570 ZNF571 ZNF573 ZNF577 ZNF578 ZNF582 ZNF583 ZNF584 ZNF585A ZNF585B ZNF586 ZNF587 ZNF587B ZNF589 ZNF595 ZNF596 ZNF597 ZNF599 ZNF600 ZNF605 ZNF606 ZNF607 ZNF610 ZNF611 ZNF613 ZNF614 ZNF615 ZNF616 ZNF619 ZNF620 ZNF621 ZNF624 ZNF625 ZNF626 ZNF627 ZNF630 ZNF641 ZNF649 ZNF655 ZNF658 ZNF66 ZNF662 ZNF665 ZNF667 ZNF669 ZNF670 ZNF671 ZNF674 ZNF675 ZNF676 ZNF677 ZNF678 ZNF679 ZNF680 ZNF681 ZNF682 ZNF684 ZNF688 ZNF689 ZNF69 ZNF695 ZNF699 ZNF7 ZNF700 ZNF701 ZNF705A ZNF705B ZNF705D ZNF705G ZNF707 ZNF708 ZNF709 ZNF71 ZNF713 ZNF714 ZNF716 ZNF717 ZNF718 ZNF721 ZNF723 ZNF726 ZNF727 ZNF728 ZNF729 ZNF730 ZNF732 ZNF735 ZNF736 ZNF737 ZNF74 ZNF746 ZNF747 ZNF749 ZNF75A ZNF75D ZNF761 ZNF763 ZNF764 ZNF765 ZNF766 ZNF77 ZNF772 ZNF773 ZNF776 ZNF777 ZNF778 ZNF780A ZNF780B ZNF782 ZNF783 ZNF785 ZNF786 ZNF789 ZNF790 ZNF791 ZNF792 ZNF793 ZNF799 ZNF8 ZNF805 ZNF808 ZNF81 ZNF813 ZNF814 ZNF816 ZNF823 ZNF829 ZNF83 ZNF836 ZNF84 ZNF841 ZNF845 ZNF846 ZNF85 ZNF850 ZNF852 ZNF860 ZNF878 ZNF879 ZNF880 ZNF891 ZNF90 ZNF92 ZNF93
Column: 41598_2024_73752_MOESM8_ESM.xlsx-KRAB-ZFPs-Unnamed_4

Genes (8): EOMES FOXA1 FOXA2 GATA6 KLF4 NANOG POU5F1 SOX2
Column: 41598_2024_73752_MOESM8_ESM.xlsx-TFs-gene_symbol

Paper: PMC11458898
